Paper: PMC6367716 (part 2 of 23)
Gene lists read by software from the paper's tables and supplementary files (Rummagene). Names were converted to human gene symbols, whatever the organism studied; row order is not kept.

Column: NIHMS1516330-supplement-10.xlsx-Macrophages-Unnamed_0
Genes (926): ABHD17A, ABRACL, ACADM, ACBD5, ACOT7, ACTG1, ACTR3, ADD3, ADISSP, ADM, ADRB2, ADRM1, AHCYL1, AHI1, AHR, AIDA, AIF1, AJUBA, AKR1B1, ALDH3A1, ALDH3A2, ALOX5AP, ANAPC11, ANAPC16, ANKH, ANKRD22, ANKRD28, ANTXR1, ANXA6, AOPEP, APOBEC3A, APOL6, APRT, AQP3, AQR, ARF3, ARHGAP18, ARHGEF35, ARL5B, ARL6IP5, ARPC5L, ARRDC3, ASAH1, ASCL2, ASH2L, ASPH, ASS1, ATG16L2, ATG4B, ATP5F1C, ATP5F1D, ATP5IF1, ATP5MC3, ATP5MF, ATP5MG, ATP5MJ, ATP5PF, ATP5PO, ATP6V0A1, ATP6V1C1, ATP6V1F, ATRAID, AZIN1, B2M, B3GNT5, BAIAP2, BAZ1A, BBLN, BCHE, BCL11B, BCL2, BCL2A1, BCL7A, BEX3, BHLHE40, BHLHE41, BIRC3, BNIP3, BNIP3L, BORCS7, BRI3, BSG, BST2, BTF3, BZW2, C11orf24, C12orf75, C19orf53, C1QA, C1QB, C1QC, C1orf162, C9orf78, CA12, CA2, CALHM6, CALM3, CALR, CAMLG, CARHSP1, CASP1, CAV1, CAV2, CBX5, CBX6, CCDC112, CCDC14, CCDC3, CCDC50, CCDC90B, CCL17, CCL2, CCL3, CCL3L3, CCL4, CCL4L2, CCN1, CCND2, CCNG2, CCT3, CCT4, CCT5, CCT7, CD14, CD1A, CD1B, CD1E, CD2, CD207, CD37, CD3D, CD46, CD52, CD55, CD59, CD68, CD74, CD82, CD9, CDH1, CDK2AP2, CDKN2D, CEBPA, CEBPB, CEBPD, CELSR2, CETN3, CFAP20, CFAP36, CFAP97, CFD, CGAS, CHCHD1, CHCHD10, CHCHD2, CHD1, CHD9, CHL1, CHURC1, CLDND1, CLEC5A, CLEC7A, CLIC1, CLTA, CLTB, CNPY2, COBL, COL17A1, COMMD7, COPZ1, CORO1A, COX4I1, COX6C, COX7A2L, COX7C, COX8A, COXFA4, COXFA4L3, CPNE1, CPNE3, CPVL, CREB5, CREBZF, CREG1, CREM, CRIP1, CSF2RA, CSRP2, CST3, CTNNBIP1, CTSB, CTSL, CTSS, CXADR, CXCL10, CXCL14, CXCL16, CXCL3, CXCL8, CXCR4, CYB5R1, CYBA, CYBB, CYFIP1, CYRIB, CYTIP, DAB2, DCN, DCTN3, DCUN1D1, DCUN1D5, DDIT4, DDX3Y, DHCR24, DIAPH1, DIAPH2, DKK3, DNAJB6, DR1, DRAM2, DSC1, DSE, DSG3, DSP, DST, DSTN, DUSP1, DUSP14, DUSP2, DUSP4, DUSP6, DUT, ECH1, EDF1, EEF1A1, EEF1B2, EEF1D, EEF2, EEIG1, EFNA1, EFNA3, EGLN2, EGR2, EIF3D, EIF3F, EIF3G, EIF3I, EIF3L, EIF4G2, EMB, EMG1, ENPP2, EPCAM, EPHX2, EPS8, EPSTI1, ERG28, ESRP1, ETFB, ETNK1, ETS1, ETS2, EXOC3, EXPH5, EXT1, FAM110A, FAM111A, FAM114A1, FAM162A, FASTKD4, FAU, FBXO2, FBXO9, FCER1G, FCGBP, FCGR2A, FCGRT, FDFT1, FDPS, FERMT1, FGFR2, FGL2, FHL2, FKBP11, FKBP1A, FMN1, FN1, FNBP1, FNIP1, FOS, FOXN3, FRMD4A, FRMD4B, FTH1, FTL, FUCA2, FYB1, GABARAPL1, GABARAPL2, GAS2L3, GATA3, GATM, GDI2, GDPD2, GEM, GFUS, GJA1, GLO1, GLRX, GLTP, GLUL, GLYR1, GNA15, GNAI1, GNB4, GNL3, GOLGB1, GPR143, GPSM2, GPX1, GRB2, GSTA4, GYPC, GZMA, H1-0, H2AJ, H2AZ1, HBEGF, HDDC2, HECTD1, HERPUD1, HES4, HIBADH, HIF1A, HINT1, HIP1, HIRIP3, HLA-B, HLA-C, HLA-DMA, HLA-DMB, HLA-DPA1, HLA-DPB1, HLA-DQA1, HLA-DQB1, HLA-DQB2, HLA-DRA, HLA-DRB1, HLA-DRB5, HLA-E, HMCES, HMGN1, HMGN2, HMOX1, HNRNPA0, HNRNPA1, HOOK1, HOPX, HOXA9, HPGD, HPGDS, HPS5, HRH2, HSD17B10, HSD17B11, HSP90AA1, HSPA4, HSPA4L, HSPA6, HTRA1, ICAM3, IER3, IER5L, IFI16, IFI30, IFI44L, IFIT1, IFIT2, IFIT3, IFNGR1, IFNGR2, IFRD2, IFT74, IGFBP4, IGFBP5, IGFBP6, IGSF6, IGSF8, IL13RA1, IL18, IL1B, IL1R2, IL2RG, IL32, ILF3, INTS13, IP6K2, IRF1, IRF2BPL, IRS2, IRX2, ISCA1, ISOC2, ITGA6, ITGAE, ITGB2, ITM2A, ITM2B, ITPR2, JPT1, KAT6A, KDM5B, KLF3, KLF4, KLF5, KLK11, KLRB1, KRI1, KRT13, KRT14, KRT15, KRT18, KRT5, LAMB4, LAMTOR5, LAP3, LBH, LCP1, LDHA, LGMN, LIMA1, LIMS1, LMNA, LMO1, LPAR6, LPCAT2, LPGAT1, LRBA, LRIG3, LSG1, LTB, LY6D, LYRM4, LYSMD2, LYST, MACROH2A1, MAD2L2, MAF, MAFB, MAP1B, MAP4, MARCHF1, MARCKS, MAT2A, MBOAT2, MBTD1, MCL1, MED13, MED13L, MEF2A, MEF2C, MEGF9, MEST, MFGE8, MFSD1, MICOS10, MIPEP, MMP12, MNDA, MORC4, MPC1, MRPL23, MRPL28, MS4A6A, MT-CO2, MT-ND1, MT1E, MT1X, MTA3, MTUS1, MX1, MXD1, MYC, MYG1, MYL12A, MYL12B, MYLIP, MYO6, MZT2A, NABP1, NACA, NAGK, NANS, NAP1L1, NAP1L4, NBAS, NCBP2AS2, NCK1, NCKAP5, NCOR2, NDFIP2, NDUFA5, NDUFB11, NDUFB6, NDUFB7, NDUFB8, NDUFS5, NDUFV2, NEDD9, NEK2, NEMF, NFIB, NFKB2, NHP2, NHSL3, NLRP1, NME3, NOA1, NOP53, NOTCH2, NPC2, NPIPB5, NPM1, NR3C1, NR4A2, NRP2, NSG1, NSMCE1, NTRK2, NUDC, NUDT1, NUDT3, NUDT4, NUFIP2, NUP35, OCIAD2, OFD1, OGFRL1, OLFM2, OPTN, ORMDL3, OSBPL8, OST4, OTUD1, OTULIN, OTULINL, OXR1, P3H2, PA2G4, PAFAH1B3, PAG1, PARK7, PARL, PARP14, PARP9, PAX3, PCBD1, PCNP, PCYOX1, PDCD4, PDCD6, PDE4C, PDK4, PDLIM2, PDS5B, PEBP1, PFN1, PFN2, PGM1, PGRMC2, PHACTR1, PHB1, PHF13, PHIP, PHYHIP, PIK3C2G, PIK3C3, PIM2, PIM3, PIN1, PKIB, PLA2G12A, PLAAT3, PLAU, PLAUR, PLD3, PLEK, PLEK2, PLEKHF1, PLK2, PLSCR1, PLXDC2, PMAIP1, POLE4, POLR2L, POP7, POU2F2, PPA1, PPDPF, PPFIBP1, PPIA, PPP1CA, PPP1R15B, PPP1R2, PPP2R3A, PPT1, PRDM1, PRDX2, PRDX4, PRKAR2A, PRR7, PSAP, PSMA7, PSMB1, PSMD8, PTPN2, PTPRE, PTTG1IP, PUM3, QKI, QPRT, R3HDM4, RAB31, RAB34, RAB38, RAC1, RAC2, RACK1, RAN, RANBP1, RAP1B, RARG, RASA2, RB1, RBM33, RBM8A, RERE, RERG, RGS1, RGS10, RHOB, RHOQ, RIN2, RIOK2, RLF, RNASE6, RNASET2, RND3, RNF13, RNF130, RNF135, RNF138, RNF149, RNF19A, RNF213, RNF24, RNF5, ROPN1B, RORA, RPA2, RPL10, RPL10A, RPL11, RPL12, RPL13, RPL13A, RPL14, RPL15, RPL18, RPL18A, RPL19, RPL21, RPL23, RPL23A, RPL24, RPL26, RPL27, RPL27A, RPL28, RPL29, RPL3, RPL30, RPL31, RPL32, RPL34, RPL35, RPL35A, RPL36, RPL37, RPL37A, RPL39, RPL4, RPL41, RPL5, RPL6, RPL7, RPL7A, RPL8, RPL9, RPLP0, RPLP1, RPLP2, RPS11, RPS12, RPS14, RPS15, RPS15A, RPS17, RPS18, RPS19, RPS2, RPS20, RPS21, RPS23, RPS24, RPS25, RPS27, RPS27A, RPS28, RPS29, RPS3, RPS3A, RPS4X, RPS4Y1, RPS5, RPS6, RPS6KB1, RPS7, RPS8, RPS9, RPSA, RRBP1, RRP1B, RRP9, RUNX1, RUNX3, RXRA, RYK, S100A10, S100A11, S100A14, S100A16, S100A2, S100A4, S100B, SAMD9L, SAMHD1, SAT1, SCAMP4, SCARB2, SDHA, SDHAF3, SEC62, SEMA4A, SEPTIN1, SEPTIN10, SEPTIN11, SEPTIN9, SERF2, SERPINB1, SERPINB5, SERPINB6, SGK1, SGMS2, SH3D19, SH3KBP1, SH3YL1, SHTN1, SKAP2, SLA, SLC16A7, SLC18A2, SLC24A5, SLC25A37, SLC25A5, SLC25A6, SLC2A1, SLC38A1, SLC40A1, SLC4A7, SLC66A3, SLCO3A1, SLU7, SLX9, SMAD3, SMARCAD1, SMC4, SNAI1, SNAI2, SNCA, SNRNP40, SNRNP70, SNU13, SNX2, SOAT1, SOCS6, SOD1, SOD2, SOS1, SOX15, SOX7, SPCS1, SPECC1, SPPL2A, SPRED1, SPRY1, SPTSSB, SRGAP2C, SRGN, SRI, SRP14, SRP72, SRSF10, SRSF7, SSPN, SSR4, SSRP1, ST3GAL6, STAT1, STAT3, STING1, STK17B, STK38L, STX11, SUMO2, SUSD3, SUZ12, SVIL, SYNE2, SYNGR1, SYT8, SYTL1, TACC1, TACSTD2, TAGLN2, TANK, TCEAL9, TCTN3, TECR, TENT5B, TERF2IP, TFAP2A, TFDP2, THBD, THUMPD2, THUMPD3, TIAM1, TIMP1, TINAGL1, TINCR, TJP1, TM2D2, TMA7, TMED5, TMEM109, TMEM123, TMEM14C, TMEM165, TMEM70, TNFAIP8, TNFRSF18, TNFRSF21, TNNT1, TOMM40, TOR1AIP1, TPCN2, TPI1, TPPP3, TPT1, TRA2B, TRABD, TRAF3IP2, TRAPPC1, TRIM29, TRIM33, TSC22D1, TSPAN13, TTC39C, TUBA4A, TUFM, TXLNA, TXN, TYMP, TYROBP, UBA52, UBAP2, UBB, UBC, UBE2V2, UQCRH, UQCRQ, UROD, USP36, USP53, UVRAG, VASP, VEGFA, VGLL4, VIM, VPS13C, VSIR, WARS1, WASHC4, WDFY1, WDR12, WDR83OS, WFDC5, WLS, WNT2B, WNT3, WSB1, WWP1, XAF1, XIAP, YAP1, YWHAH, ZBTB16, ZC3H11A, ZEB2, ZFP36L1, ZFP36L2, ZFYVE16, ZNF22, ZNF503, ZNF644, ZNF770

Column: NIHMS1516330-supplement-10.xlsx-T_cells-Unnamed_0
Genes (2028): AAK1, AAMP, ABCA1, ABCF1, ABHD17A, ABI3, ABL2, ABRACL, ACAT2, ACER3, ACOX1, ACSL3, ACSL4, ACTA2, ACTB, ACTG1, ACTN1, ACTN4, ACTR1B, ACTR2, ACYP1, ACYP2, ADAR, ADD3, ADGRG1, ADH5, ADI1, ADIRF, ADM, ADRB2, ADSS2, AFDN, AFMID, AFTPH, AGO2, AHCYL1, AHI1, AHNAK2, AHR, AIF1, AIG1, AIP, AK4, AKR1A1, ALCAM, ALDH2, ALDH3B2, ALDH7A1, ALDOC, ALKBH7, ALOX5, ALOX5AP, AMOTL1, AMZ2, ANAPC16, ANKLE2, ANKRD11, ANKRD12, ANKRD22, ANKRD28, ANKRD35, ANKRD36, ANKRD36C, ANKRD39, ANLN, ANP32A, ANP32B, ANP32E, ANXA2, ANXA3, ANXA4, ANXA5, ANXA6, ANXA8, AOPEP, AP1B1, AP1S2, AP2B1, AP2M1, AP2S1, AP3M2, APCDD1, APEH, APEX1, APH1A, APIP, APLP2, APOBEC3A, APOBEC3C, APOC1, APOE, APPL1, AR, ARF3, ARF4, ARF5, ARF6, ARGLU1, ARHGAP11A, ARHGAP18, ARHGAP5, ARHGDIB, ARHGEF12, ARHGEF37, ARID4B, ARID5B, ARL3, ARL4D, ARL6IP1, ARL6IP5, ARLN, ARPC3, ARPC5, ARPC5L, ARRDC4, ASAH1, ASAP1, ASCL2, ASF1A, ASF1B, ASNSD1, ASPH, ASPM, ASXL1, ATAD2, ATAD5, ATF3, ATF5, ATF7IP2, ATG12, ATG3, ATG4B, ATIC, ATOX1, ATP1B1, ATP1B3, ATP2B1, ATP2B4, ATP2C1, ATP5F1D, ATP5F1E, ATP5IF1, ATP5MG, ATP6AP1, ATP6AP2, ATP6V0A1, ATP6V0B, ATP6V0D1, ATP6V0E1, ATP6V0E2, ATP6V1B2, ATP6V1F, ATP6V1H, ATRX, ATXN2, AURKA, AURKB, AVPI1, B2M, B3GAT3, B3GNT5, BACH1, BAD, BAG1, BAIAP2, BANF1, BASP1, BAX, BAZ1B, BBLN, BCAP31, BCKDK, BCL11B, BCL2A1, BCLAF1, BDKRB1, BDP1, BEX3, BEX4, BHLHE40, BHLHE41, BID, BIRC3, BIRC5, BLOC1S1, BLOC1S6, BLVRB, BMAL1, BNIP2, BNIP3L, BOC, BOLA1, BOLA3, BPGM, BPHL, BRCA1, BRI3, BRIX1, BRK1, BST2, BTF3, BTF3L4, BTG1, BTN3A2, BUB3, BZW1, C11orf24, C12orf57, C12orf75, C19orf53, C1D, C1QA, C1QB, C1QC, C1R, C1orf162, C1orf21, C21orf58, C21orf91, C9orf78, CA2, CACUL1, CALCOCO1, CALHM6, CALM1, CALM2, CALM3, CALU, CAMK1D, CAMK2G, CAMSAP2, CAMTA1, CAND1, CANX, CAP1, CAPG, CAPNS2, CAPZA2, CARHSP1, CARS1, CASP3, CAT, CAV1, CAV2, CAVIN1, CAVIN3, CBR1, CBX1, CBX3, CCDC107, CCDC112, CCDC137, CCDC167, CCDC3, CCDC34, CCDC47, CCDC50, CCDC80, CCDC85B, CCDC88A, CCDC91, CCL2, CCL20, CCL27, CCL28, CCL3, CCL3L3, CCL4L2, CCNA2, CCNB2, CCND1, CCND3, CCNDBP1, CCNH, CCNI, CCT4, CCT7, CD14, CD164, CD1A, CD1C, CD1E, CD2, CD207, CD2AP, CD320, CD37, CD3D, CD40, CD44, CD52, CD53, CD55, CD59, CD63, CD68, CD69, CD74, CD81, CD82, CD83, CD86, CD9, CD99, CDC20, CDC25B, CDC42, CDC42EP1, CDC42EP3, CDC42SE1, CDC42SE2, CDCA2, CDCA3, CDCA4, CDCA5, CDCA7, CDCA8, CDCP1, CDH1, CDH13, CDK1, CDK2, CDK2AP2, CDK7, CDKN1A, CDKN1B, CDKN1C, CDKN2D, CDKN3, CDT1, CEBPA, CEBPD, CENPA, CENPC, CENPE, CENPF, CENPH, CENPK, CENPL, CENPM, CENPN, CENPU, CEP170, CEP55, CEP57, CEP78, CERS2, CERS6, CFAP20, CFAP36, CFAP68, CFD, CFLAR, CHCHD1, CHCHD2, CHD3, CHD6, CHD9, CHEK1, CHI3L2, CHML, CHMP1B, CHMP3, CHMP4A, CHP1, CHST12, CIAO2A, CIAPIN1, CIMAP1B, CITED2, CKAP2L, CKB, CKS1B, CLDN1, CLDN7, CLDND1, CLEC10A, CLEC11A, CLEC2A, CLEC5A, CLEC7A, CLIC4, CLIP4, CLK3, CLNS1A, CLPP, CLSPN, CLTA, CLTB, CLTC, CLU, CMSS1, CMTM6, CNDP2, CNIH4, CNPY2, CNPY3, COIL, COL17A1, COMMD6, COMMD7, COMMD9, COMT, COMTD1, COPRS, COPS3, COPZ2, CORO1A, CORO1C, COX14, COX19, COX6C, COX7C, COX8A, COXFA4L2, COXFA4L3, CPNE1, CPQ, CPSF2, CPVL, CRCP, CREB5, CREBL2, CREBZF, CREG1, CREM, CRIP1, CRIP2, CROT, CRYBG3, CSF1R, CSF2RA, CSKMT, CSNK2B, CSRP2, CST3, CSTA, CSTB, CTBP1, CTBP2, CTBS, CTCF, CTDSPL, CTNNA1, CTNNBIP1, CTNND1, CTR9, CTSA, CTSB, CTSD, CTSH, CTSL, CTSS, CTSZ, CTTNBP2NL, CUTA, CUX1, CXADR, CXCL10, CXCL14, CXCL16, CXCL2, CXCL3, CXCL8, CXCL9, CXCR4, CYB561A3, CYB5R1, CYBB, CYBRD1, CYFIP1, CYRIB, CYSLTR1, CYSTM1, CYTH2, DAAM1, DAB2, DAD1, DAPP1, DAZAP2, DBF4, DBI, DCAF13, DCN, DDAH2, DDB2, DDIT4, DDOST, DDX24, DDX39A, DDX39B, DDX3X, DDX5, DDX50, DDX54, DEGS1, DEK, DENND2B, DEPDC1, DERL2, DGUOK, DHFR, DHX36, DHX38, DIAPH1, DIAPH3, DIPK2A, DLGAP5, DNAJA4, DNAJC10, DNAJC9, DNPH1, DOCK7, DPYSL2, DRAM2, DSC2, DSC3, DSE, DSG1, DSP, DST, DTYMK, DUOXA1, DUSP1, DUSP14, DUSP23, DUSP4, DUSP6, DUT, DYNC2I2, DYNLL2, E2F4, EAPP, EBP, ECHDC2, ECM1, ECT2, EEF1B2, EEF1D, EEIG1, EFEMP1, EGFR, EHBP1, EHD1, EHD4, EI24, EID1, EIF2A, EIF2AK4, EIF2D, EIF3E, EIF3F, EIF3H, EIF3L, EIF4A2, EIF4E2, EIF4EBP1, EIF6, ELF1, ELOB, ELOVL5, ELP6, EMB, EMC8, EMC9, EML2, EML4, EMP1, EMP2, EMP3, EMX2, ENO1, ENPP2, ENY2, EPB41L2, EPC1, EPCAM, EPHA2, EPHX2, EPM2AIP1, EPS8, EPS8L2, EPSTI1, ERBIN, ERCC1, ERF, ERH, ERLEC1, ERP29, ERRFI1, ESCO1, ESCO2, ESRP1, ESYT1, ETF1, ETFA, ETHE1, ETS1, ETS2, ETV3, ETV5, EVI2B, EVI5, EXOSC1, EXOSC8, EZH2, EZR, F11R, F2R, FAABTP, FABP5, FAF2, FAM107B, FAM111A, FAM111B, FAM114A1, FAM162A, FAM177A1, FAM50A, FAS, FBXO2, FBXO32, FBXO48, FBXO5, FBXO9, FCER1A, FCER1G, FCGBP, FCGR2A, FCGR2B, FCGRT, FDFT1, FDPS, FDXR, FEN1, FEZ2, FGFBP1, FGFR1, FGL2, FHL2, FHL3, FILIP1L, FJX1, FKBP11, FKBP1A, FKBP5, FKBPL, FLNA, FLOT1, FNBP1, FNBP1L, FNIP2, FOS, FOSB, FOXN3, FOXP1, FPR3, FRMD4A, FSCN1, FTH1, FTL, FUBP1, FUCA2, FXYD3, FXYD5, FYB1, FYN, G0S2, G2E3, G3BP2, GABARAPL2, GABPB1, GADD45G, GAPDH, GAS1, GAS2L3, GAS6, GATA3, GATM, GBP2, GCA, GCLM, GCNT2, GCSH, GDI2, GFUS, GGA1, GHITM, GID8, GINM1, GINS2, GJA1, GJB5, GLA, GLG1, GLIPR1, GLIPR2, GLRX, GLUL, GM2A, GMDS, GMFG, GMNN, GMPS, GNA13, GNA15, GNAI1, GNAI2, GNAQ, GNB4, GNG11, GNG12, GNG2, GNG5, GNPDA1, GON4L, GOPC, GPI, GPN3, GPNMB, GPR137B, GPR157, GPR183, GPRC5A, GPRC5C, GPSM2, GPSM3, GPT2, GPX1, GPX3, GPX4, GRB2, GRINA, GRN, GRTP1, GSDMD, GSN, GSTO2, GSTP1, GTSE1, GUSB, GYG1, GYPC, GZMA, GZMB, H1-0, H1-1, H1-2, H1-3, H1-4, H1-5, H2AC20, H2AC25, H2AX, H2AZ1, H2BC15, H3-3A, H4C3, HABP4, HAT1, HAUS1, HBEGF, HCAR2, HCAR3, HCK, HCST, HDAC1, HEBP1, HELLS, HES1, HEXA, HEXB, HIGD1A, HIPK2, HIRIP3, HJURP, HK1, HLA-A, HLA-B, HLA-C, HLA-DMA, HLA-DMB, HLA-DPA1, HLA-DPB1, HLA-DQA1, HLA-DQA2, HLA-DQB1, HLA-DQB2, HLA-DRA, HLA-DRB1, HLA-DRB5, HLA-E, HLA-F, HLTF, HMGA1, HMGB1, HMGB2, HMGCS1, HMGN1, HMGN2, HMGN5, HMGXB4, HMMR, HMOX1, HNMT, HNRNPA0, HNRNPA3, HNRNPH3, HNRNPL, HNRNPR, HOMER1, HOOK3, HOPX, HOXA9, HP1BP3, HPF1, HPGD, HPGDS, HPS1, HPS5, HSBP1, HSD17B11, HSD17B12, HSP90B1, HSPA14, HSPA6, HSPA8, HSPA9, HSPB1, HSPB8, HSPBP1, HSPH1, HTATSF1, HTRA1, HUWE1, HYCC2, ICA1, ICAM3, ID2, IDH2, IDI1, IER2, IER3, IER5, IFFO2, IFI16, IFI27L2, IFI30, IFI44, IFIT2, IFIT3, IFITM1, IFITM2, IFITM3, IFNGR1, IFNGR2, IFT20, IFT25, IFT27, IGSF6, IL13RA1, IL17RE, IL18, IL1B, IL1R2, IL1RN, IL2RG, IL32, IL4I1, IL6R, IL6ST, IL7R, IMMP1L, IMMT, IMPA2, IMPDH2, INPP4B, INSIG1, INSR, INTS13, IP6K2, IRAK4, IRX2, ISCU, ISG15, ISG20, ITGAE, ITGAV, ITGB1BP1, ITGB2, ITGB3BP, ITM2A, ITM2B, ITPR2, ITPRID2, ITPRIPL2, ITSN2, JAG2, JAK1, JAML, KAT6B, KAT7, KATNBL1, KCNAB2, KCNK6, KCTD9, KDELR1, KDM6B, KDSR, KIF11, KIF13A, KIF14, KIF20B, KIF22, KIF23, KIF2A, KIF2C, KIF3A, KIF4A, KIFC1, KIZ, KLF3, KLF4, KLF5, KLHDC3, KLK5, KLRB1, KMT2A, KMT2E, KNL1, KPNA2, KRI1, KRR1, KRT10, KRT15, KRT18, KRT31, KRT6B, KRTCAP2, KYNU, LACTB, LAD1, LAGE3, LAMB3, LAMB4, LAMP1, LAMP2, LAMP3, LAMTOR1, LAMTOR2, LAP3, LAPTM4A, LBH, LBR, LCP1, LDAF1, LDHB, LDLR, LENG1, LEO1, LEPROT, LEPROTL1, LFNG, LGALS1, LGALS2, LGALS3, LGALS3BP, LGALS8, LGMN, LGR4, LIG1, LIMCH1, LIMD2, LIMS1, LITAF, LMAN1, LMCD1, LMNB1, LMNB2, LNPK, LONRF1, LPCAT2, LPGAT1, LPP, LRBA, LRRC47, LRRC59, LSM2, LSM6, LSM8, LSP1, LST1, LTAP1, LTB, LTBP4, LTBR, LY6E, LY86, LYPLA1, LYZ, M6PR, MACROH2A1, MAD2L1, MAD2L2, MAF, MAFB, MAFF, MAGEH1, MAGOH, MALT1, MAN1A2, MAP1B, MAP1LC3B, MAP2K2, MAP3K2, MAP3K4, MAP7, MAP7D1, MARCHF1, MARCHF6, MARCKS, MARCKSL1, MAST4, MAX, MAZ, MBP, MCL1, MCM3, MCM5, MCM6, MCM7, MDM4, MEAF6, MED10, MED13L, MED17, MED31, MED6, MEF2A, MEF2C, METTL17, METTL23, METTL8, MFGE8, MFHAS1, MFSD1, MFSD12, MGST2, MGST3, MID1IP1, MIDN, MIEN1, MIER1, MIF, MIS18A, MKI67, MKNK2, MLEC, MLXIP, MMP12, MMP14, MMP28, MMP9, MNAT1, MND1, MNDA, MOAP1, MOB1A, MOB3B, MORF4L2, MOXD1, MPG, MPHOSPH8, MPST, MPV17, MPZL1, MRPL22, MRPL34, MRPL35, MRPL41, MRPL42, MRPL48, MRPS12, MRPS18C, MRPS2, MRPS31, MRPS34, MRPS5, MRPS6, MRPS7, MS4A6A, MSC, MSH2, MSI2, MSL3, MSMO1, MSRB2, MT-ATP6, MT-CO1, MT-CO3, MT-CYB, MT-ND1, MT-ND2, MT-ND3, MT-ND4, MT-ND5, MT1E, MT1F, MT1G, MT2A, MTDH, MTERF2, MTIF3, MTPN, MTRFR, MTSS1, MTUS1, MXD3, MXD4, MXRA5, MYADM, MYCBP2, MYH9, MYL12A, MYL12B, MYL6, MYL9, MYLK, MYO5A, MYO6, MYOF, MYSM1, MZT1, MZT2A, MZT2B, NAA25, NAA38, NABP1, NABP2, NAE1, NAGK, NAMPT, NANS, NAP1L4, NASP, NAV1, NBAS, NBDY, NBL1, NBPF19, NCAPG, NCAPH2, NCBP3, NCKAP5, NCOA3, NCOA4, NCOR2, NDC80, NDFIP2, NDRG2, NDUFA6, NDUFA7, NDUFA9, NDUFAF8, NDUFB11, NDUFB4, NDUFB5, NDUFB7, NDUFB8, NDUFS5, NDUFS8, NDUFV2, NEBL, NECTIN2, NEK2, NF1, NFATC3, NFE2L1, NFE2L2, NFIB, NFIC, NFIX, NFKB1, NFKBIE, NFKBIZ, NFYB, NHERF1, NHSL1, NIBAN1, NIBAN2, NIPSNAP3A, NKTR, NME1, NME4, NMI, NMRK1, NMT2, NOA1, NOAZFP, NOP14, NOP56, NOP58, NOPCHAP1, NOSIP, NOTCH2, NPC2, NPM1, NPPC, NQO2, NR1H2, NR2C2AP, NR3C1, NR4A1, NR4A2, NR4A3, NRARP, NREP, NRP2, NSD1, NSMCE1, NT5C, NT5C3A, NTRK2, NUB1, NUCB2, NUDC, NUDCD3, NUDT3, NUDT5, NUDT8, NUF2, NUP107, NUP37, NUPR1, NUSAP1, OAS1, OAS3, OAZ1, OAZ2, OCIAD2, ODC1, ODF2L, OGA, OGFRL1, OLFM2, OPTN, ORMDL3, OS9, OSBPL8, OST4, OSTC, OSTF1, OTUD1, OTULINL, OXA1L, OXCT1, OXR1, P2RY13, P3H2, P4HA1, PA2G4, PABPC1, PACSIN3, PAG1, PAIP1, PAK1, PAK6, PALMD, PARL, PARP1, PARP14, PBK, PCDH7, PCID2, PCLAF, PCNA, PCSK1N, PCSK7, PDCD11, PDCD4, PDCD5, PDIA3, PDIA6, PDK4, PDLIM1, PDLIM5, PDLIM7, PDXK, PEA15, PEBP1, PEX16, PFDN2, PFDN5, PFDN6, PFKL, PFKP, PGAM1, PGAP1, PGK1, PGLS, PGM1, PHACTR1, PHACTR2, PHACTR4, PHF11, PHF14, PHF19, PHLDA1, PHLDA2, PHYHIP, PIAS2, PICALM, PIK3IP1, PIM1, PIM2, PIN1, PIP4P2, PITHD1, PITPNB, PKIB, PLAC9, PLAU, PLAUR, PLBD1, PLD1, PLEK, PLEK2, PLEKHB2, PLEKHF1, PLIN2, PLK1, PLK2, PLP2, PLS3, PLSCR1, PLTP, PLXDC2, PLXNC1, PMEPA1, PMF1, PMM1, PMP22, PMVK, PNISR, PNKD, PNMA1, PNN, PNP, PNPT1, PNRC1, POGLUT1, POLE4, POLR1E, POLR1H, POLR2G, POLR2H, POLR2J3, POLR2K, POLR2L, POLR3GL, POMP, PON2, POR, POSTN, PPA2, PPDPF, PPFIBP1, PPIC, PPIF, PPM1G, PPP1CA, PPP1R10, PPP1R11, PPP1R12B, PPP1R14C, PPP1R2, PPP2R1A, PPP2R5C, PPP3CA, PPP4R2, PPT1, PRADC1, PRC1, PRCP, PRDM1, PRDM2, PRDX1, PRDX2, PRELID1, PRIM1, PRKCB, PRKRA, PRKX, PRMT2, PRNP, PRP4K, PRPSAP1, PRRC2B, PRRC2C, PRRG4, PRXL2A, PSAP, PSENEN, PSIP1, PSMA5, PSMA7, PSMB5, PSMC2, PSMD1, PSMD12, PSMD14, PSMD4, PSMD8, PTBP1, PTGER4, PTGS1, PTGS2, PTHLH, PTMS, PTPN12, PTPN6, PTPRA, PTPRC, PTPRE, PTPRZ1, PTRHD1, PTTG1, PTTG1IP, PUM3, PYCARD, PYGL, PYM1, QKI, QPCT, QPRT, QSER1, QTRT1, RAB11B, RAB13, RAB1A, RAB27A, RAB31, RAB32, RAB34, RAB38, RAB3GAP1, RAB4A, RAB5A, RAB5C, RAB7A, RAB7B, RABAC1, RABEP1, RAC1, RAC2, RACGAP1, RAD21, RAD51AP1, RAD9A, RAF1, RALA, RAMP1, RAN, RANBP1, RANBP2, RANGAP1, RANGRF, RAP1B, RASAL2, RASD1, RASGEF1B, RB1, RB1CC1, RBBP7, RBL2, RBM3, RBM4, RBM47, RBM8A, RBMS1, RBPJ, RCAN1, RCAN3, RCN1, RCN2, RDH11, RECQL, REL, RESF1, RETREG1, RETREG2, REXO4, RFC4, RGS1, RGS10, RGS12, RGS16, RGS2, RHBDD2, RHEB, RHOB, RHOC, RHOG, RHOQ, RIN2, RING1, RIPK2, RIPK4, RMND5A, RNASE6, RNASEH2A, RNASEH2B, RNASEH2C, RNF10, RNF113A, RNF115, RNF13, RNF130, RNF144B, RNF167, RNF19A, RNF213, RNF217, RNF24, RNF5, RNH1, RNPEP, RNPS1, ROCK2, RORA, RPA2, RPA3, RPL12, RPL13, RPL13A, RPL15, RPL18, RPL19, RPL21, RPL22, RPL23, RPL23A, RPL26, RPL27A, RPL28, RPL31, RPL32, RPL36, RPL39L, RPL4, RPL6, RPL7, RPL8, RPL9, RPLP0, RPLP1, RPLP2, RPP25L, RPS11, RPS12, RPS13, RPS15, RPS15A, RPS16, RPS17, RPS18, RPS19, RPS23, RPS24, RPS26, RPS27, RPS27A, RPS27L, RPS29, RPS3, RPS3A, RPS6KA5, RPS7, RPSA, RRAS2, RRBP1, RREB1, RRM1, RRM2, RRP1B, RTL8C, RTN3, RTN4, RYBP, S100A1, S100A10, S100A11, S100A13, S100A4, S100A7, S100A8, S100B, SAC3D1, SACK1B, SACK1D, SAE1, SAMD9, SAMHD1, SAMSN1, SARAF, SAT1, SAT2, SCAF11, SCCPDH, SCML1, SCNM1, SCPEP1, SDAD1, SDC1, SDC2, SDCBP, SDCCAG8, SDHA, SDHAF2, SDHB, SEC11A, SEC11C, SEC63, SECISBP2L, SELENOH, SELENOP, SELENOS, SELENOT, SEPTIN1, SEPTIN10, SEPTIN11, SEPTIN6, SEPTIN7, SEPTIN9, SERBP1, SERF2, SERINC3, SERP1, SERPINB1, SERPINB2, SERPINB6, SERPINB9, SERPINF1, SERTAD4, SET, SF3B5, SFT2D1, SFT2D2, SFXN1, SGK1, SGO1, SGO2, SH2D3A, SH3BGRL, SH3BGRL3, SH3BP2, SH3YL1, SHISA5, SHTN1, SIAH1, SIGIRR, SINHCAF, SIRAL2, SIVA1, SKA2, SKAP2, SKI, SKIL, SLA, SLBP, SLC16A1, SLC16A7, SLC18A2, SLC25A1, SLC25A36, SLC25A6, SLC29A1, SLC2A4RG, SLC2A8, SLC31A1, SLC40A1, SLC44A1, SLC50A1, SLC66A3, SLC75A1, SLC7A5, SLF2, SMAD5, SMARCE1, SMC1A, SMC2, SMC3, SMC4, SMCO4, SMDT1, SMIM10L1, SMIM14, SMIM20, SMPD1, SMS, SNAI1, SNAP23, SNAP29, SNCA, SNRNP70, SNRPA1, SNRPB, SNRPB2, SNRPD1, SNRPD2, SNRPF, SNRPG, SNRPN, SNTB2, SNU13, SNX2, SNX3, SNX9, SOCS1, SOCS3, SOCS6, SOD1, SOD2, SON, SORT1, SOS1, SOX15, SP100, SPAG9, SPATS2, SPC25, SPCS1, SPCS2, SPECC1, SPG21, SPG7, SPI1, SPINK5, SPINT1, SPINT2, SPRED1, SPRY1, SPTAN1, SPTLC2, SPTY2D1, SRGAP2C, SRGAP3, SRGN, SRI, SRM, SRPK1, SRPX, SRSF10, SRSF2, SRSF3, SRSF4, SRSF5, SRSF7, SRSF9, SSB, SSH2, SSPN, SSR2, SSR3, SSRP1, ST14, ST3GAL6, STAM, STAT6, STING1, STK16, STK17A, STK17B, STK24, STK38L, STK4, STMN1, STMN3, STOM, STX12, STX3, STX4, STX6, STX7, SUCNR1, SUMO3, SUN2, SUPT16H, SUPT4H1, SURF4, SUSD3, SWAP70, SYAP1, SYNCRIP, SYNE1, SYNE2, SYNGR2, SYT8, SYTL1, TACC1, TACC3, TACSTD2, TADA3, TAGLN2, TALDO1, TANK, TAOK3, TAP1, TARS3, TATDN1, TAX1BP3, TBC1D4, TBCB, TBPL1, TC2N, TCEA3, TCEAL1, TCEAL3, TCEAL4, TCEAL8, TCEAL9, TCF4, TCF7, TCTN3, TDG, TECR, TENT5A, TENT5C, TERF1, TERF2IP, TET2, TEX264, TEX30, TFAP2A, TFAP2B, TFRC, TGFBI, TGFBR3, TGS1, THBD, THSD4, TIMM13, TIMP1, TIPRL, TJP1, TK1, TLK1, TM2D2, TM4SF1, TMA7, TMCO1, TMED9, TMEM106C, TMEM14A, TMEM14B, TMEM14C, TMEM167A, TMEM176B, TMEM183A, TMEM204, TMEM219, TMEM50A, TMEM59, TMEM97, TMEM9B, TMF1, TMPO, TMSB4X, TMX4, TNFAIP2, TNFAIP3, TNFAIP8, TNFRSF18, TNFRSF1A, TNFSF10, TNIP1, TNIP2, TNIP3, TOB1, TOP1MT, TOP2A, TOPBP1, TOR1AIP1, TOR1AIP2, TPCN2, TPI1, TPM2, TPM4, TPMT, TPP1, TPR, TPRG1, TPT1, TPX2, TRAM1, TRAPPC1, TRAPPC2L, TRIB1, TRIB2, TRIM29, TRIM44, TRIM56, TRIP10, TRIP6, TRMT6, TRNAU1AP, TROAP, TRPM4, TRPM7, TSC22D2, TSC22D3, TSC22D4, TSEN34, TSHZ2, TSLIG1, TSLIG2, TSPAN13, TSPAN4, TSPAN5, TSPO, TSPYL2, TSTD1, TTC39C, TTF1, TTF2, TTK, TUBA1A, TUBA1B, TUBA4A, TUBB2A, TUBB4B, TUBB6, TUG1, TUT4, TXLNA, TXN, TXNIP, TYMP, TYMS, TYROBP, UACA, UBA52, UBAC1, UBB, UBE2C, UBE2E1, UBE2E2, UBE2E3, UBE2F, UBE2N, UBE2S, UBE2T, UBL3, UBN1, UBR2, UCHL5, UFD1, UGP2, UPP1, USP14, USP53, UTP6, UXS1, VAMP2, VAMP3, VAMP5, VAMP8, VASP, VBP1, VCF1, VCP, VEGFA, VKORC1, VMP1, VPS13A, VPS25, VPS29, VPS35, VRK1, VSIR, VSNL1, VTI1B, WAPL, WARS1, WASL, WDR59, WDR82, WFDC5, WHAMM, WIPI2, WLS, WNT10A, YAF2, YBX1, YBX3, YEATS4, YIPF5, YIPF6, YPEL3, YWHAE, YWHAG, YWHAH, YWHAQ, YWHAZ, ZBED1, ZBED2, ZBTB11, ZBTB16, ZBTB7B, ZC2HC1A, ZC3HAV1, ZCCHC9, ZDHHC12, ZEB2, ZFHX3, ZFP36L2, ZFYVE16, ZNF106, ZNF185, ZNF22, ZNF385A, ZNF428, ZNF503, ZNF644, ZNHIT6, ZRANB2, ZSWIM7, ZWINT
